Paper: PMC12459524
Source: Rummagene, which extracts columns of genes from supplementary tables. Genes are given as human symbols even where the study used another organism, and not in the table's order.

Column: medi-104-e44448-s001.xlsx-Sheet1-Unnamed_2
Genes (70): CXCL1, IL17C, TNFRSF11B, CCL20, CSF1, TNFSF10, ARTN, TSLP, LTA, SLAMF1, CST5, ADA, CD40, S100A12, CXCL10, CD5, SULT1A1, NRTN, CXCL9, CXCL11, TGFA, IL18, IFNG, IL1A, LIF, IL4, CXCL6, HGF, CCL8, CX3CL1, SIRT2, CD6, IL22RA1, TNF, KITLG, CCL13, CCL19, FGF19, LIFR, IL6, CDCP1, CCL11, IL13, CD274, TNFSF11, AXIN1, IL2RB, IL10, NGF, IL10RB, CCL25, IL20RA, IL17A, CD244, IL2, IL7, CCL2, TNFSF14, CCL28, TNFRSF9, TNFSF12, IL5, CCL23, OSM, CCL4, CCL7, DNER, CXCL5, NTF3, MMP10
